Source: Rummagene, which extracts columns of genes from supplementary tables. Genes are given as human symbols even where the study used another organism, and not in the table's order.

Genes (13): PCBP1, TRIM25, PCBP2, MARCHF8, TAX1BP1, OTUD4, RNF5, OGT, TRIM31, OTUD1, NLK, TRIM21, MARCHF5
Column: fimmu-11-01030.nxml--Regulator_of
Caption: MAVS can undergo a number of post-translational modifications (**Table 1**)  The post-translational of modifications (PTMs) of MAVSPTMs?TRIM31OGTTRIM21MARCH8TRIM25AIP4/ITCHPCBP1PCBP2TAX1BP1Smurf1 and Smurf2Ndfip1OTUD1MARCH5RNF5OTUD4TBK1 and IKKβNLKPPM1A/PP2Cα

Paper: PMC7267026
